Paper: PMC12263876
Source: Rummagene, which extracts columns of genes from supplementary tables. Genes are given as human symbols even where the study used another organism, and not in the table's order.

Column: 41392_2025_2305_MOESM12_ESM.xlsx-Table_S3-Unnamed_2
Genes (91): ACTN1 ACTN4 ADAR AFG2A ANKFY1 AP2A1 ASPH BCLAF1 CAPRIN1 CDC27 CDH1 CHD4 CLTC COPB1 CTR9 DBN1 DDX21 DDX23 DDX24 DDX46 DDX50 DDX54 DHX30 DHX37 DHX9 EEF2 EFTUD2 EIF3A EPRS1 EXOSC10 FLNB GNL2 HNRNPU HNRNPUL1 HSP90AA1 IARS1 ILF3 IQGAP1 KIF11 KPNB1 LMO7 LRPPRC MATR3 MCM5 MPRIP MTREX MVP MYBBP1A MYH9 MYO1B MYO1C MYO1D MYO1E NKRF NOP2 NUP155 PNN POLR2B POLRMT PPP1R10 PPP1R12A PRPF40A PRPF6 RAI14 RBM10 RBM15 RRP12 SCYL2 SF3B1 SF3B2 SF3B3 SFPQ SMC3 SMC6 SND1 SNRNP200 SRRT SUPT16H SYNPO TEX10 THOC2 THRAP3 TOP1 TOP2A TRIM28 TSR1 U2SURP UPF1 VCP YLPM1 ZC3HAV1
